Paper: PMC10034570
Source: Rummagene, which extracts columns of genes from supplementary tables. Genes are given as human symbols even where the study used another organism, and not in the table's order.

Column: mmc2.xlsx-BMMSC_vs_UCMSC_prot_suptable-Unnamed_1
Caption: we compared differential miRNA expression using a 1.5-fold log2 threshold (Figure 3; Tables S2, **S3**)  Data S1. Tables S3, S4, and S6–S10
Genes (284): A1BG, A2M, ABI3BP, ACLY, ACTB, ACTG1, ACTN1, ACTR2, ACTR3, ADAM10, ADH5, AHNAK, AHSG, ALDOA, ANO6, ANXA1, ANXA11, ANXA4, ANXA5, ANXA6, ANXA7, AP2A1, AP2M1, APOA2, APOB, APOE, APRT, ARHGDIA, ARHGDIB, ARL8B, ARPC1A, ARPC1B, ARPC3, ARPC5, ATP1A1, ATP2B1, ATP5F1B, ATP6V1A, BASP1, BBS9, BSG, C1R, C3, C8B, CACNA2D1, CALR, CAP1, CAPZA1, CCT3, CCT4, CCT6A, CCT7, CCT8, CD44, CD46, CD59, CD9, CD99, CDC42, CDH13, CLIC1, CLIC4, CLTC, CLU, CNN2, COL1A1, COL1A2, COPA, CORO1B, CORO1C, COTL1, CP, CPN1, CPN2, CPNE1, CSRP2, CTNNA1, CTNNB1, CTNND1, DBNL, DDAH2, DNAJA2, DPYSL2, DPYSL3, DSTN, EDIL3, EEF1G, EEF2, EHD1, EHD3, EHD4, EMILIN1, ENO1, ENO2, EPB41L2, EPHA2, ESD, EVA1B, EZR, F2, FAP, FASN, FBLN1, FBN1, FGG, FHL1, FLNA, FN1, FSCN1, GANAB, GAPDH, GBE1, GC, GDI2, GJA1, GLIPR2, GNA13, GNAI2, GNAI3, GNB1, GNB2, GNG5, GPI, GSN, GSTO1, H1-5, H3C1, H4C1, HBA1, HBB, HINT1, HLA-A, HNRNPK, HP, HSP90AA1, HSP90AB1, HSP90B1, HSPA5, HSPG2, IDH1, ILK, ITGA2, ITGA3, ITGAV, ITGB5, KNG1, KPNB1, LAMTOR1, LDHA, LDHB, LGALS1, LIMS1, LOXL2, LRG1, LRP1, LTBP1, MARCKS, MARCKSL1, MDH1, MEAK7, MME, MMP14, MMP2, MSN, MVP, MYADM, MYH9, MYL6, MYO1C, MYOF, NAP1L1, NIBAN2, NID1, NID2, NRAS, NRP1, NT5E, OLFML3, P4HB, PARK7, PCMT1, PCOLCE, PDCD6IP, PDIA3, PDLIM7, PEBP1, PEPD, PFN1, PFN2, PGAM1, PGLYRP2, PGM1, PHGDH, PIP4K2A, PLEC, PLG, PLOD1, PPIA, PPIB, PSMA2, PSMA5, PSMB6, PSMD7, PTK7, PZP, RAB14, RAB1A, RAB21, RAB5C, RAB6B, RAB7A, RAB8A, RAB8B, RACK1, RALA, RAP1A, RAP1B, RAP2B, RHOA, RHOG, RNH1, RPL10A, RPL11, RPL30, RPS11, RPS18, RPS3, RPS7, RRAS, RSU1, S100A11, S100A16, S100A6, SDCBP, SEPTIN11, SEPTIN7, SERPINE2, SERPINH1, SH3BGRL3, SLC16A1, SLC16A3, SLC1A5, SLC39A14, SLC43A3, SLC7A5, SND1, SYNCRIP, TAGLN2, TCP1, TF, TFRC, TGFBI, THBS1, TIMP1, TIMP2, TKT, TLN1, TMSB4X, TPBG, TPI1, TPM4, TSPAN4, TTR, TUBA1B, TUBA4A, TUBB2A, TUBB3, TUBB4B, TUBB8, UBE2N, UCHL1, UGP2, UROD, VAT1, VCAN, VCP, VIM, WDR1, WNT5A, XPNPEP1, YWHAB, YWHAE, YWHAG, YWHAH

Column: mmc2.xlsx-HDC_vs_UCMSC_prot_suptable-Unnamed_1
Caption: we compared differential miRNA expression using a 1.5-fold log2 threshold (Figure 3; Tables S2, **S3**)  Data S1. Tables S3, S4, and S6–S10
Genes (244): A2M, ABI3BP, ACLY, ACTB, ACTG1, ACTN1, ACTR2, ACTR3, ADAM10, ADAMTSL1, AFM, AGRN, AHNAK, AHSG, ALDOA, ANGPTL4, ANXA11, ANXA4, ANXA5, ANXA6, ANXA7, APOB, APOE, APOH, APRT, ARHGDIB, ARPC1B, ARPC3, ARPC5, ATIC, ATP1A1, ATP5F1B, ATP6V1A, BASP1, BGN, C1R, C1RL, C1S, C3, C4B, C5, C8B, C9, CACNA2D1, CALR, CAP1, CAPZA2, CCT8, CD46, CD59, CD99, CDC42, CLIC1, CLIC4, CLU, CNN2, COL12A1, COL1A1, COL1A2, CORO1C, COTL1, CP, CPN1, CPN2, CSRP1, CTNNA1, CTNNB1, CTNND1, CXCL12, DDAH2, DNAJA2, DPYSL2, DPYSL3, EDIL3, EEF1G, EEF2, EFEMP2, EHD3, EHD4, ENO2, EPB41L2, EPHA2, EVA1B, EZR, F10, F2, FASN, FBLN1, FBN1, FGB, FHL1, FHOD1, FLNA, FN1, GANAB, GC, GDI1, GDI2, GJA1, GNAI2, GNAI3, GNB1, GNB2, GNG12, GNG5, GPLD1, GSN, GSTO1, H1-5, H3C1, H4C1, HBB, HP, HPR, HPX, HSP90AB1, HSP90B1, HSPA5, HSPB1, IDH1, IGFALS, ILK, IST1, ITGA4, ITGA5, ITGA6, ITGAV, ITGB1, ITGB5, ITIH4, LCAT, LDHB, LGALS1, LIMS1, LOXL2, LRP1, LTBP1, LUM, MARCKS, MARCKSL1, MDH1, MEAK7, MFAP2, MMP14, MMP2, MSN, MYADM, MYH9, MYL6, MYOF, NAP1L1, NIBAN2, NID2, NRAS, NRP1, NT5E, PCMT1, PDCD6IP, PDIA3, PFN1, PGK1, PGM1, PHGDH, PIP4K2A, PLG, PLOD1, PLOD2, PLTP, PPIA, PPIB, PRDX6, PTGFRN, PTK7, PTX3, PXDN, QSOX1, RAB21, RAB35, RAB7A, RAB8B, RAC2, RALA, RAP1B, RAP2B, RHOA, RHOG, RNH1, RPL11, RPL12, RPS3, RRAS, RSU1, S100A11, S100A16, S100A6, SDCBP, SEPTIN2, SEPTIN7, SERPINA1, SERPINA3, SERPINE2, SERPINF1, SERPING1, SERPINH1, SLC1A5, SLC39A14, SLC3A2, SLC7A5, SND1, SRC, SYNCRIP, TAGLN2, TF, TFRC, TGFBI, THBS1, THBS2, TIMP1, TKT, TLN1, TPM4, TSPAN14, TSPAN4, TTR, TTYH3, TUBA4A, TUBB1, UBA1, UBE2N, UCHL1, UGP2, UROD, VASP, VAT1, VCAN, VCP, VIM, VPS35, VTN, WDR1, XPNPEP1, YWHAB, YWHAE, YWHAG

Column: mmc2.xlsx-HDC_vs_BMMSC_diffmiR_targets-Unnamed_2
Caption: we compared differential miRNA expression using a 1.5-fold log2 threshold (Figure 3; Tables S2, **S3**)  Data S1. Tables S3, S4, and S6–S10
Genes (1767): A1CF, A2ML1, AAK1, AAMP, ABCB7, ABCB9, ABCC1, ABCC12, ABCC5, ABCE1, ABHD14A-ACY1, ABHD14B, ABHD15, ABHD17C, ABHD18, ABHD2, ABHD5, ABLIM1, ACACA, ACER2, ACLY, ACOT9, ACOX1, ACP2, ACP6, ACSL4, ACTA1, ACTG1, ACTR2, ACVR1B, ACVR1C, ACY1, ADAM12, ADAM17, ADAM22, ADAR, ADARB1, ADAT2, ADD1, ADGRL1, ADGRL2, ADIPOR2, ADM2, ADNP, ADO, ADRB1, AFF1, AFF4, AFG2A, AGFG1, AGO1, AGO2, AGO3, AGPAT3, AHCYL2, AIFM1, AIG1, AK2, AK4, AKAP11, AKIP1, AKNA, AKR1B1, AKT1, AKT2, ALDH1L2, ALDH5A1, ALG1, ALG10B, ALS2, ALX1, AMD1, AMER1, AMMECR1L, ANAPC13, ANAPC16, ANGPT4, ANK1, ANKFY1, ANKRD33B, ANKRD40, ANKRD45, ANKRD52, ANKRD62, ANKS1A, ANKS4B, ANO6, ANXA11, AP1S1, AP1S3, AP2M1, AP5M1, APAF1, APBB2, APCDD1, APH1A, APLN, APOBEC3C, APOL1, APOL2, APOL6, AR, ARFGEF1, ARFIP1, ARHGAP11A, ARHGAP28, ARHGAP39, ARHGDIA, ARHGEF26, ARHGEF7, ARID2, ARID3B, ARID5B, ARIH1, ARL10, ARL17B, ARL3, ARL5A, ARL5B, ARL8B, ARMH4, ARPC5, ARRB2, ARSA, ARSJ, ASB6, ASPNAT, ASTN2, ASXL1, ATAT1, ATF2, ATG9A, ATM, ATOH8, ATP13A4, ATP1B4, ATP2B4, ATP6V0E1, ATP6V1C1, ATXN1, ATXN1L, ATXN7L3B, AVL9, AXIN2, B3GALT5, B3GNT2, B4GALT1, BACE1, BACH1, BAMBI, BARX2, BAZ2A, BBC3, BCKDK, BCL10, BCL11A, BCL2, BCL2A1, BCL2L1, BCL2L11, BCL2L2, BCL3, BCL7A, BEND3, BIRC5, BLOC1S2, BMP4, BMP7, BMP8B, BMPR1B, BNC2, BNIP2, BPNT1, BRCA1, BRD4, BRI3BP, BRIP1, BRWD1, BRWD3, BTF3L4, BTG2, BZW1, C15orf40, C18orf32, C19orf47, C1GALT1, C1orf21, C2orf72, C5orf24, C6orf132, C6orf89, C8orf58, CA12, CAB39, CABLES1, CACNA1C, CACNB1, CADM2, CALU, CAMLG, CAMTA1, CANX, CAPN1, CAPRIN1, CAPZA1, CAPZA2, CAPZB, CARD19, CARF, CASP10, CASTOR2, CAVIN1, CBX1, CBX5, CCDC125, CCDC134, CCDC149, CCDC198, CCDC32, CCDC47, CCDC80, CCL22, CCNA2, CCND1, CCNL1, CCNT1, CCNT2, CCNYL1, CCR7, CCSER2, CCT3, CD209, CD226, CD274, CD28, CD302, CD40, CD40LG, CD44, CD59, CD70, CDC14A, CDC23, CDC25C, CDC27, CDC34, CDC37L1, CDC42BPA, CDC42BPG, CDC42SE1, CDC5L, CDC7, CDC73, CDCA4, CDH2, CDK19, CDK6, CDK9, CDKN1A, CDKN1B, CDKN2A, CDON, CDV3, CELF1, CEMIP2, CENPN, CEP104, CEP135, CEP43, CERS2, CFLAR, CHAC1, CHAF1B, CHCHD4, CHCHD5, CHD8, CHEK1, CIAPIN1, CISD2, CISD3, CIT, CKAP2L, CKAP5, CLCC1, CLDN1, CLDN19, CLDN2, CLOCK, CLPB, CLPTM1L, CLTA, CLTB, CMTM4, CNDP2, CNKSR3, CNNM2, CNNM3, CNOT6, COA7, COL10A1, COL4A1, COL4A5, COL5A1, COL9A2, COP1, COX10, COX15, COX18, COX19, CPA4, CPEB4, CPLX2, CPM, CPPED1, CPSF2, CPSF7, CPT1A, CPT2, CRCP, CREB1, CREB3L2, CREB5, CRIPT, CRK, CRKL, CRLF3, CRY2, CRYBG1, CSF1R, CSGALNACT1, CSK, CSNK1A1, CSNK1G1, CSNK2A1, CSRP1, CSTF1, CTC1, CTDSP2, CUL3, CUL4B, CWC27, CXCL9, CXXC4, CXorf38, CYB561D1, CYB5A, CYCS, CYP11B2, CYP19A1, CYP1B1, CYP27C1, CYP4A22, CYP4F11, CYSLTR2, DAZAP2, DBNDD1, DCAF10, DCAF11, DCAF7, DCP2, DCPH1, DCTN4, DCTN5, DCX, DDA1, DDAH1, DDHD2, DDI2, DDOST, DDR2, DDX11, DDX39B, DDX3X, DDX6, DERL1, DFFA, DFFB, DGAT2L6, DHCR7, DHODH, DHX33, DHX8, DIABLO, DIAPH1, DICER1, DISC1, DIXDC1, DLG4, DLGAP2, DMD, DMPK, DMTF1, DNA2, DNAJA4, DNAJB6, DNAJC10, DNAJC21, DNAJC3, DNM1L, DNMT3A, DNPEP, DNTTIP2, DPAGT1, DPYSL2, DRAXIN, DSTYK, DVL3, DYNC1LI2, DYNLL2, DYNLT1, DYRK2, DYRK3, E2F2, E2F3, E2F5, EDC3, EDEM3, EEF1A1, EEIG2, EFCAB11, EFNB1, EFNB2, EGLN3, EIF1, EIF1AD, EIF2AK2, EIF4B, EIF4EBP2, EIF4H, EIF5, EIF5A2, EIF5AL1, ELAVL2, ELL, ELOVL6, ELOVL7, ELP2, EMB, EMC1, EMC3, EMILIN2, EML1, EMP1, EMP2, ENAH, ENG, ENPP2, ENSA, ENTHD1, ENTPD4, ENTPD5, EPB41, EPB41L1, ERC1, EREG, ERG28, ERI2, ERLIN1, ERLIN2, ERN1, ESR1, ESR2, ESYT1, ESYT2, ETF1, ETS1, ETV3, EXOC5, EXOSC1, EXT1, EXT2, EXTL3, EZH1, F2RL3, FAABTP, FAAP24, FADS1, FAF1, FAM120AOS, FAM168B, FAM177A1, FAM219B, FAM91A1, FANCA, FAS, FAT3, FAXC, FBRS, FBRSL1, FBXL18, FBXL19, FBXL20, FBXO31, FBXO44, FBXW2, FBXW7, FBXW8, FCGR3B, FEM1A, FEM1B, FERRY3, FHL2, FKBP15, FKBP1B, FKTN, FLCN, FLT1, FMNL3, FMO4, FMR1, FNTB, FOSL1, FOXJ2, FOXJ3, FOXK1, FOXK2, FOXO1, FOXO3, FOXP1, FOXQ1, FRMD6, FRRS1, FRS2, FSCN1, FSD1L, FUT4, FUT8, FXN, FYTTD1, FZD4, G3BP2, GABPB1, GAGE1, GALNT1, GALNT7, GAN, GANAB, GAPVD1, GARIN1A, GATA4, GATA6, GBA2, GDAP2, GDE1, GDF11, GDF5, GDPD1, GDPGP1, GEN1, GET1, GFOD1, GFPT1, GGA3, GGCX, GID4, GIGYF1, GIGYF2, GINS1, GJB1, GJC1, GK, GK5, GLG1, GLRX, GLS, GLTP, GLUL, GLYR1, GMEB2, GNAI2, GNAI3, GNB4, GNB5, GNL1, GNPDA1, GOLGA7, GOLPH3L, GOSR1, GOSR2, GOT2, GPAT4, GPATCH11, GPATCH8, GPCPD1, GPI, GPIHBP1, GPR107, GPR155, GPR157, GPR173, GPR55, GPR61, GPR63, GPRC5A, GPRIN3, GRB2, GREB1, GRHPR, GRIN2A, GRPEL2, GRSF1, GRTP1, GRWD1, GSE1, GSPT1, GSR, GSTO2, GTF3C4, GTPBP10, GTPBP4, GUCD1, GXYLT2, GYG1, GYG2, GYS1, H2AX, H3-3B, HAAO, HACD3, HACD4, HAS3, HAUS3, HBP1, HDAC4, HDGF, HDLBP, HECW2, HES1, HEXA, HHLA1, HIF1A, HIF3A, HIVEP2, HIVEP3, HK2, HMBOX1, HMGA1, HMGA2, HMGB1, HMGCR, HMGCS1, HMGN2, HMGXB4, HMOX1, HNF4G, HNRNPA1, HNRNPA3, HNRNPC, HNRNPDL, HNRNPU, HOXA3, HOXA7, HOXA9, HOXB8, HOXD13, HRK, HS2ST1, HS3ST1, HSP90AA1, HSP90B1, HSPA4, HSPA4L, HSPB6, HUS1, HYCC2, IBA57, ICMT, ICOSLG, IDH3A, IER2, IFIT1, IFNLR1, IFRD1, IFT38, IGDCC4, IGF1, IGF1R, IGF2BP1, IGF2BP3, IGF2R, IGSF6, IGSF8, IKZF1, IKZF2, IKZF3, IL13, IL1B, IL21R, IL6R, INAVA, ING1, INMT, INPP4A, INSIG1, INTS2, INTS3, IPCEF1, IPO9, IPPK, IRAK3, IRAK4, IRGQ, ISG20L2, ITGA6, ITGB3, ITIH5, ITM2C, ITPR1, JADE1, JADE2, JAG1, JAKMIP2, JHY, JMY, JPH2, KANSL3, KATNAL1, KBTBD6, KCND3, KCNG3, KCNH1, KCNH2, KCNJ5, KCNJ6, KCNN1, KCTD10, KCTD14, KDM4A, KDM5B, KDM5C, KHDRBS1, KHNYN, KHSRP, KIAA0408, KIAA1143, KIAA1191, KIAA1328, KIAA1549, KIAA1958, KIAA2013, KIF13A, KIF1B, KIF2A, KIF3B, KIF5C, KIT, KL, KLF10, KLF13, KLF4, KLF7, KLHDC3, KLHL11, KLHL12, KLHL15, KLHL21, KLHL8, KLLN, KMT2D, KNSTRN, KPNA5, KPNA6, KRAS, KREMEN1, KRT5, LAMA2, LANCL1, LAPTM4B, LARP1, LAX1, LBR, LCA5, LCE1B, LCLAT1, LCOR, LEF1, LETM2, LGSN, LIF, LIMD2, LIMS1, LIN28B, LIPG, LIX1L, LLPH, LMAN2, LMBR1, LMF2, LNPEP, LONRF1, LONRF2, LPCAT3, LPGAT1, LPIN3, LPP, LRATD2, LRRC20, LRRC40, LRRC58, LRRD1, LRRTM2, LSM12, LSM14A, LSM3, LSP1, LSS, LUZP1, LYRM4, LYRM7, LYSMD3, LZIC, MAGI1, MAK, MAK16, MANSC1, MAP1B, MAP2K3, MAP2K6, MAP3K2, MAP3K7, MAP3K9, MAP4, MAPK1, MAPK13, MAPK14, MAPK8IP3, MAPKAPK5, MAPKBP1, MARCKSL1, MARVELD1, MAT2A, MAVS, MAX, MAZ, MBD1, MBD2, MBD3, MBD4, MBNL3, MBOAT1, MBOAT2, MCC, MCMBP, MCU, MCUR1, MDFI, MDM4, MECP2, MED18, MED22, MED28, MED8, MESD, METTL8, MFAP5, MFSD8, MGAT4A, MGAT5, MIDEAS, MIEF2, MIGA2, MIMS2, MINK1, MISO1, MKI67, MKLN1, MKNK2, MLEC, MLLT1, MLX, MMGT1, MMP14, MOB4, MOCS3, MPPE1, MPRIP, MRE11, MRPL36, MRPS14, MRRF, MSI2, MSX2, MTARC1, MTF2, MTHFD2, MTHFR, MTHFSD, MTMR3, MTMR9, MTUS1, MTX3, MXD1, MXRA7, MYB, MYH10, MYH14, MYL12A, MYLK3, MYO1C, MYPN, N4BP1, NAA30, NAB2, NAP1L1, NASP, NAT9, NAV1, NCBP2, NCKAP1, NCKIPSD, NCOA3, NCOR2, NCS1, NDEL1, NDRG1, NDRG3, NDST1, NDST3, NDUFA2, NDUFAF3, NDUFB6, NEDD4L, NEK6, NETO2, NEURL1B, NF1, NF2, NFIA, NFIC, NFIX, NFX1, NGFR, NHLRC2, NIBAN2, NIPA1, NIPAL1, NKAP, NKAPD1, NKD1, NKX2-5, NKX6-3, NLE1, NLGN4X, NLRC3, NME6, NMT1, NOB1, NONO, NOP14, NOTCH2, NOTO, NPFFR1, NPR1, NPTX1, NR2C2, NR4A3, NR6A1, NREP, NRIP1, NRIP3, NRL, NRP2, NRXN3, NSD1, NSUN5, NT5C2, NT5C3A, NT5DC3, NTPCR, NUCKS1, NUDCD2, NUDT21, NUDT8, NUFIP2, NUP155, NUP98, NXN, NXPH3, OGFRL1, OLA1, OLR1, ONECUT2, OPA1, OPHN1, OPRL1, ORAI2, ORC4, ORMDL3, OSMR, OTUD4, OXSR1, OXTR, P2RY10, PABPC1L2B, PABPN1, PACS2, PACSIN1, PAFAH2, PALD1, PALLD, PALM2AKAP2, PAN2, PAN3, PANK2, PBX2, PBX3, PCDH10, PCDH11Y, PCNP, PDE11A, PDE12, PDE3A, PDE4C, PDE4DIP, PDE6D, PDGFC, PDGFRA, PDGFRB, PDLIM5, PDP2, PDPK1, PDPN, PDXK, PDZD8, PEA15, PEDS1, PEDS1-UBE2V1, PEG10, PEX16, PEX26, PGAM5, PGBD5, PGK1, PGPEP1, PHACTR2, PHACTR4, PHAX, PHC2, PHC3, PHETA2, PHF1, PHF19, PHF20L1, PHLDA3, PHLPP2, PHYKPL, PIGO, PIK3C2B, PIK3R1, PIM1, PISD, PIWIL2, PKM, PKP2, PLA2G2D, PLAAT3, PLAG1, PLAGL2, PLAT, PLCXD1, PLEKHA1, PLEKHA2, PLEKHA3, PLIN3, PLK2, PLP1, PLXDC2, PLXND1, PMAIP1, PNISR, PNRC1, POC1A, PODXL, POFUT1, POFUT2, POGK, POGLUT3, POGZ, POLA2, POLDIP2, POLL, POLR1E, POLR2A, POLR2D, POLR2F, POLR3E, POM121, POPDC1, PORCN, POTEM, POU2F1, POU3F1, PPARA, PPARGC1A, PPARGC1B, PPEF2, PPFIBP1, PPIA, PPIC, PPIF, PPIP5K1, PPIP5K2, PPM1A, PPM1D, PPM1F, PPM1L, PPP1R11, PPP1R12B, PPP1R12C, PPP1R15B, PPP1R9B, PPP2R2A, PPP6R3, PPTC7, PRAG1, PRKACB, PRKAR2A, PRKCA, PRKCH, PRKX, PRLR, PRMT2IP, PRORP, PROSER1, PROSER3, PRP4K, PRR11, PRR13, PRR14L, PRR15, PRR5-ARHGAP8, PRRC2A, PRRC2B, PRRT2, PRXL2C, PSAT1, PSD3, PSD4, PSMD11, PSMD13, PSMD3, PSME3, PSMG1, PTCD2, PTGES2, PTGFRN, PTGR3, PTK6, PTPA, PTPN9, PTPRT, PURB, PWP2, PYCR1, QKI, QSOX1, RAB11FIP1, RAB11FIP4, RAB21, RAB23, RAB2B, RAB30, RAB36, RAB3B, RAB3GAP2, RAB3IP, RAB40C, RAB5B, RAB5C, RAB9B, RABAC1, RACGAP1, RAET1E, RALGPS2, RANBP2, RAP1B, RAP2A, RAP2C, RARA, RARG, RASGEF1A, RASGRP3, RASSF2, RASSF4, RASSF7, RASSF9, RB1, RBCK1, RBFOX2, RBL1, RBM12, RBM12B, RBM14-RBM4, RBM3, RBM38, RBM43, RBM48, RBPJL, RCL1, RDX, REEP3, REEP4, REL, REPIN1, RETREG3, RFT1, RGS6, RHBDD1, RHOA, RHOBTB3, RICTOR, RIF1, RIMKLA, RIMOC1, RIMS4, RLIM, RMDN1, RNASEH2B, RNF11, RNF115, RNF125, RNF128, RNF14, RNF144A, RNF144B, RNF152, RNF169, RNF187, RNF24, RNF38, RNF40, RNLS, ROR1, RORA, RPH3AL, RPL10, RPL13, RPL14, RPL28, RPL37, RPL7L1, RPLP1, RPRD1A, RPRD2, RPRM, RPS19, RPS24, RPS6KA5, RRAS, RRM2, RRP1B, RRP8, RSF1, RTCA, RTL8A, RTN2, RUNDC3B, RUSF1, RWDD2A, RYBP, S100A16, S1PR2, SACK1H, SALL3, SAMD10, SAMD12, SAMD8, SANBR, SAP18, SAR1A, SATB1, SAV1, SBK1, SBNO1, SCAMP4, SCD, SCHIP1, SCML2, SCN11A, SCNN1G, SCOC, SCRT2, SCUBE3, SDHAF1, SDHD, SDK1, SDR42E1, SEC61A1, SELENOI, SEMA3F, SEMA4C, SEMA4D, SEMA6D, SENP2, SERBP1, SERF1B, SERINC3, SERPINA1, SERPINE1, SERTAD2, SESN1, SESTD1, SET, SETD7, SETDB1, SF3B3, SFT2D2, SFXN1, SH3PXD2A, SH3TC2, SHISA6, SHMT2, SHOX, SIAH3, SIGLEC14, SIGMAR1, SIKE1, SINHCAF, SIPA1L1, SIRT1, SKI, SLC10A7, SLC11A2, SLC12A6, SLC16A10, SLC19A3, SLC22A7, SLC24A4, SLC25A22, SLC25A33, SLC25A36, SLC25A45, SLC25A53, SLC26A2, SLC27A1, SLC2A3, SLC2A5, SLC30A10, SLC30A6, SLC33A1, SLC35E2B, SLC35F5, SLC35F6, SLC35H1, SLC36A2, SLC38A1, SLC38A7, SLC38A9, SLC39A11, SLC39A9, SLC46A3, SLC4A1, SLC5A2, SLC66A2, SLC6A15, SLC6A4, SLC7A11, SLC7A2, SLC8A1, SLC9A7, SLF1, SLFN12L, SLFN5, SLIT3, SLITRK5, SLMAP, SMAD2, SMARCAD1, SMARCC1, SMC1A, SMCR8, SMIM13, SMOC1, SMTNL2, SMYD1, SMYD4, SNORC, SNTB1, SNTB2, SNW1, SNX1, SNX12, SNX17, SNX19, SNX27, SNX4, SNX9, SOAT1, SOCS2, SOCS4, SOCS5, SOCS6, SOCS7, SOD2, SON, SORCS2, SORD, SOX5, SP1, SPARC, SPAST, SPATA2, SPN, SPRING1, SPRY4, SPRYD4, SPSB1, SPTBN1, SPTBN5, SPTLC1, SPTLC3, SPTY2D1, SREBF1, SREK1, SRGAP1, SRP19, SRP72, SRPK1, SRPRB, SRRD, SRSF11, SRSF7, SSBP2, SSR1, SSRP1, ST7L, STAT2, STAT3, STEAP3, STIM1, STK17B, STK24, STK32A, STK35, STK4, STK40, STMP1, STRADB, STRN, STRN3, STT3B, STX16, STX1A, STX7, SUGT1, SULT1B1, SUMF2, SUMO1, SUMO2, SUMO3, SURF4, SURF6, SUZ12, SVIP, SYCE1L, SYNCRIP, SYNE2, SYNGR1, SYNGR2, SYNJ1, SYNJ2BP, SYNRG, SYT2, SYT7, SYT9, SZRD1, TACC1, TAF12, TAF15, TAF8, TAOK1, TASOR, TBC1D12, TBC1D14, TBL1XR1, TCEANC, TCERG1, TCF23, TCFL5, TDRKH, TEAD1, TECPR2, TENT4B, TENT5A, TENT5C, TERF2, TESMIN, TESPA1, TET2, TET3, TFAM, TFCP2L1, TFDP1, TFDP2, TFRC, TGFB2, TGFB3, TGFBR1, TGFBR2, TGFBR3, TGIF2, THAP12, THBS1, THEM6, THOC2, THSD4, THUMPD1, THY1, TIAM1, TIGAR, TIMM8A, TIPE3, TJAP1, TK1, TLCD2, TLE4, TM9SF4, TMBIM4, TMCC1, TMED10, TMED4, TMED5, TMEM101, TMEM127, TMEM151B, TMEM154, TMEM167A, TMEM170A, TMEM170B, TMEM178B, TMEM185B, TMEM192, TMEM216, TMEM233, TMEM239, TMEM254, TMEM64, TMEM65, TMOD2, TMOD3, TMTC1, TNF, TNFAIP1, TNFRSF10B, TNFRSF10D, TNIP2, TNIP3, TNPO1, TNPO2, TNPO3, TNRC6B, TNRC6C, TOLLIP, TOM1, TOMM22, TOMM34, TOP1, TOPBP1, TOR1AIP2, TOR1B, TOR2A, TP53, TP53INP1, TP53RK, TP73, TPD52L2, TPGS2, TPM1, TPM3, TPPP, TRAF1, TRAF3, TRAK2, TRAPPC2, TRIB3, TRIM13, TRIM4, TRIM65, TRIM67, TRIM71, TRMT2B, TRMT9B, TRUB2, TSC1, TSC22D2, TSC22D3, TSLIG1, TSN, TSPAN14, TSPAN33, TSPAN6, TTC1, TTC33, TTC4, TTC7A, TUBB2A, TXLNA, TXLNG, TXN2, TXNDC5, TXNIP, UBE2D2, UBE2K, UBE2Q1, UBE2S, UBE2V1, UBE2Z, UBE3A, UBFD1, UBN2, UBOX5, UBR3, UBXN2A, UBXN2B, UBXN7, UCK2, UGCG, UGDH, ULBP3, UNC119B, UNG, UQCC1, UQCC3, UQCRFS1, URGCP, URM1, USP12, USP15, USP3, USP31, USP36, USP37, USP47, UST, UTP15, UTP25, VAMP4, VAV3, VCAN, VCF1, VCL, VCPIP1, VEGFA, VGLL4, VHL, VNN1, VPS26C, VPS35L, VPS53, WAC, WAPL, WBP2, WBP4, WDFY2, WDR33, WDR43, WDR77, WDR82, WDTC1, WEE1, WFDC8, WNT5A, WNT8B, WNT9B, WSB1, XIAP, XKR4, XPNPEP3, XPO6, XRCC2, XRN1, YAP1, YES1, YIPF4, YOD1, YWHAB, YWHAZ, ZBTB16, ZBTB2, ZBTB20, ZBTB34, ZBTB37, ZBTB4, ZBTB5, ZBTB8B, ZC3H12B, ZC3H12C, ZCCHC3, ZDHHC16, ZDHHC7, ZDHHC9, ZFP30, ZFP64, ZFX, ZFYVE9, ZKSCAN1, ZKSCAN8, ZMAT3, ZMIZ2, ZMYM1, ZMYND11, ZNF106, ZNF124, ZNF169, ZNF207, ZNF217, ZNF223, ZNF264, ZNF268, ZNF275, ZNF28, ZNF281, ZNF292, ZNF317, ZNF331, ZNF34, ZNF37A, ZNF394, ZNF398, ZNF423, ZNF426, ZNF431, ZNF436, ZNF439, ZNF451, ZNF490, ZNF502, ZNF507, ZNF514, ZNF516, ZNF544, ZNF556, ZNF557, ZNF562, ZNF566, ZNF578, ZNF584, ZNF585B, ZNF587, ZNF589, ZNF607, ZNF609, ZNF611, ZNF618, ZNF623, ZNF644, ZNF674, ZNF681, ZNF682, ZNF701, ZNF708, ZNF738, ZNF766, ZNF774, ZNF783, ZNF786, ZNF791, ZNF8, ZNF805, ZNF81, ZNF827, ZNF829, ZNF84, ZNF850, ZNF891, ZSWIM1, ZSWIM7
